Paper: PMC6978389
Source: Rummagene, which extracts columns of genes from supplementary tables. Genes are given as human symbols even where the study used another organism, and not in the table's order.

Column: 41419_2019_2208_MOESM12_ESM.xlsx-Sheet1-Unnamed_0
Caption: ranked list containing significantly changed genes (FC > 2, p < 0.05) (Supplementary Table **3**)  Supplemental Table 3
Genes (1778): A2M, AAGAB, AARD, AASS, ABCA12, ABCA8, ABCB6, ABCB8, ABCC8, ABCD4, ABCF1, ABHD14A-ACY1, ABHD16A, ABHD2, ABHD5, ABL1, ABTB1, ACADVL, ACBD5, ACER2, ACKR1, ACLY, ACP2, ACSS1, ACSS2, ACTR1B, ADAMTS13, ADAMTS15, ADAMTS20, ADAMTS3, ADAMTS7, ADAMTSL1, ADCY2, ADCY5, ADO, ADPRM, ADRA2C, ADSS2, AEBP1, AFF4, AGER, AGK, AGPAT3, AGTR1, AHCY, AHSG, AIMP2, AK1, AK2, AK3, AKAP12, AKR1A1, AKT2, ALDH1L2, ALDH5A1, ALDH6A1, ALKBH2, ALKBH7, ALMS1, ALOX15B, AMELY, AMH, AMMECR1, AMT, ANAPC15, ANAPC16, ANAPC4, ANGPTL2, ANK2, ANKRA2, ANKRD17, ANKRD50, ANTKMT, ANXA11, ANXA2R, AP1AR, AP2S1, AP3D1, APBA3, APEH, APH1A, APOL2, APOO, APPL1, APRT, ARAP1, ARF5, ARFGEF1, ARFGEF2, ARHGAP23, ARHGDIA, ARHGEF12, ARHGEF15, ARHGEF37, ARID5B, ARL1, ARL15, ARL16, ARL17A, ARL3, ARL5B, ARL6IP4, ARPC3, ARRDC4, ARSA, ARSB, ASB12, ASCC1, ASL, ASPSCR1, ASS1, ASXL2, ATAD3C, ATF7IP2, ATN1, ATP11B, ATP13A3, ATP23, ATP2C1, ATP5MF-PTCD1, ATP5PD, ATP6V1B1, ATP6V1F, ATP8A2, ATP8B1, ATPAF1, ATRNL1, ATRX, ATXN3, AUH, AUP1, AURKAIP1, AVEN, AXIN2, B3GAT2, B3GAT3, B4GALT1, B4GALT2, B4GALT6, B9D1, BACE1, BACH1, BAHD1, BBIP1, BBS1, BBS10, BBS4, BBS7, BCKDHB, BCL2, BCL7C, BDH2, BDKRB2, BDP1, BEND3, BHLHE40, BHLHE41, BICD2, BIRC6, BIRC7, BLTP2, BLTP3A, BOC, BOLA1, BOLA3, BOP1, BRAF, BTBD1, BTBD17, BTG2, BTG3, BTN3A3, BTRC, C10orf88, C15orf61, C16orf82, C17orf67, C17orf75, C19orf38, C19orf53, C19orf73, C1D, C1QTNF1, C1QTNF9B, C1orf122, C1orf54, C2orf68, C5orf15, C5orf52, C6orf89, C7orf25, C9orf153, C9orf40, CA5B, CACNA1C, CALCB, CALM3, CAMSAP2, CANT1, CAPN15, CAPNS1, CARF, CARMIL2, CASC3, CASP8AP2, CATSPERT, CBFB, CBX3, CCAR2, CCDC102B, CCDC137, CCDC14, CCDC167, CCDC169-SOHLH2, CCDC170, CCDC180, CCDC185, CCDC47, CCDC59, CCDC61, CCDC88A, CCND1, CCNG1, CCR8, CCT5, CD200, CD320, CD83, CD9, CDADC1, CDC42, CDC42SE2, CDH3, CDH5, CDH7, CDIP1, CDK10, CDK15, CDK19, CDK5, CDK5RAP3, CDK9, CDKN1A, CDKN1C, CDKN2AIP, CDKN2B, CDPF1, CDYL, CEACAM16, CEBPG, CECR2, CEMIP, CEMP1, CEP170, CES2, CETN3, CFAP206, CFAP263, CFAP69, CFH, CFHR4, CGAS, CGB1, CHCHD1, CHCHD10, CHCHD4, CHCHD5, CHD7, CHD8, CHD9, CHMP2A, CHMP4C, CHMP5, CHRAC1, CHST10, CHST14, CHSY1, CIP2A, CISD3, CKAP5, CKMT1B, CKS2, CLCC1, CLDN12, CLDN17, CLDN9, CLIC1, CLOCK, CLPP, CLPTM1L, CMPK1, CMTM3, CMTM8, CMTR2, CNDP2, CNIH2, CNN1, CNOT1, CNPY3, CNPY4, CNTNAP5, CNTROB, COA1, COA3, COIL, COL14A1, COL18A1, COL3A1, COMMD8, COPS4, COQ10A, COQ2, COQ3, COQ4, COX10, COX14, COX17, COX18, COX5A, COX6B1, COX6C, COX7B, CPAMD8, CPLANE1, CPNE4, CPXM1, CRABP1, CRABP2, CRACR2B, CRADD, CREB3, CREB3L1, CRELD2, CRISPLD2, CRK, CROT, CRTAC1, CSN3, CSNK1E, CSNK2A2, CST3, CSTB, CSTL1, CTF1, CTRB2, CTSO, CTXN1, CUBN, CUEDC2, CUL9, CUX1, CXCL14, CXCR1, CYBA, CYGB, CYP26A1, CYP2B6, CYP2D7, CYP4F2, CYTH1, CYYR1, DAG1, DAZAP1, DBNDD2, DCAF12, DCAKD, DCBLD2, DCK, DCP1A, DCTD, DCXR, DDIT3, DDX17, DDX18, DDX19B, DDX4, DDX42, DDX59, DEAF1, DECR1, DFFB, DGAT1, DGKB, DHPS, DHRS11, DHRS12, DHX16, DHX33, DIP2C, DIPK1A, DLGAP4, DLX4, DMRTC1B, DNAJA1, DNAJC13, DNAJC19, DNAJC22, DNM1, DNPEP, DOK6, DPCD, DPF3, DPH6, DPM1, DRAM2, DRAP1, DRD2, DRG2, DSG2, DST, DTD1, DTL, DTYMK, DUSP16, DYNC1H1, DYNC1I2, DYNLRB1, DYNLT1, DZIP1, EARS2, EBAG9, ECE1, ECH1, ECI2, EDA2R, EDF1, EEF1D, EFCAB14, EFEMP1, EFNB1, EFR3A, EGFL7, EGR1, EHMT2, EID1, EIF1AX, EIF2A, EIF2AK1, EIF2B1, EIF4EBP1, ELOA, ELOB, ELOC, ELOF1, EMID1, EML3, ENAH, ENO3, ENO4, ENOPH1, ENPP3, ENPP5, ENTPD1, ENTREP3, EP300, EPB41L2, EPB41L4B, EPG5, EPHA3, EPHA4, EPHX2, ERAP2, ERCC1, ERI2, ERI3, ERLIN1, ESF1, ESPN, ETFRF1, ETV2, EXOC3, EXOC7, EXOC8, EXOSC2, EXOSC5, F11R, FAAP20, FADD, FADS1, FADS2, FAF2, FAH, FAM110D, FAM111A, FAM149B1, FAM162B, FAM167B, FAM168A, FAM177A1, FAM181A, FAM193A, FAM222A, FAM3A, FAM3C, FANCC, FANCG, FAR1, FARP2, FARSA, FARSB, FASTKD3, FBLN5, FBN2, FBXL14, FBXL7, FBXO28, FBXO34, FBXO4, FBXO41, FBXW11, FBXW5, FCHO2, FDX2, FDXR, FGD1, FGD4, FGF13, FGF9, FHOD1, FHOD3, FIBP, FILIP1L, FIRRM, FKBP10, FLAD1, FLNA, FLRT2, FLRT3, FLVCR1, FLYWCH2, FMNL3, FNIP1, FNTA, FOXA1, FOXI3, FOXN4, FOXRED1, FRA10AC1, FRS3, FRYL, FSCN2, FTSJ1, FXR2, G6PC1, G6PD, GAB3, GABBR2, GAL3ST4, GAN, GANC, GAPDHS, GAREM1, GARIN1B, GARNL3, GART, GBF1, GBP6, GDAP1L1, GDE1, GDF15, GEMIN7, GEMIN8, GFRA3, GFUS, GGNBP2, GINS1, GIPC3, GJA10, GJB4, GJC1, GLIPR1L1, GLO1, GLOD4, GLTP, GMFG, GMNN, GMPPA, GMPR2, GNAQ, GNG12, GNL3, GNPTAB, GOLGA7, GOLGB1, GPA33, GPALPP1, GPAM, GPATCH1, GPATCH2, GPATCH3, GPI, GPN3, GPR158, GPR183, GPR50, GPR65, GPRASP3, GPSM3, GPX1, GPX8, GRAPL, GRB10, GRIN3B, GRK6, GSDME, GSR, GSTA1, GSTA4, GSTK1, GSTZ1, GTF2H2C, GTF3A, GTPBP3, GUCY1A2, GUSB, GYG2, H1-0, H1-10, H1-2, H1-3, H1-4, H1-5, H1-6, H2AC12, H2AC13, H2AC17, H2AC21, H2AC4, H2AC7, H2AC8, H2BC26, H3C11, H4C13, HADH, HAPLN4, HAUS1, HAUS4, HAUS5, HCCS, HCN1, HCN4, HDDC2, HDHD2, HEATR1, HEATR5A, HECTD1, HEMK2, HERC1, HERC6, HEXA, HHAT, HIGD2A, HINT2, HLA-DQB2, HMBS, HMGB3, HMGN3, HNRNPAB, HPX, HSD17B14, HSD3B1, HSDL2, HSFX2, HSP90AA1, HSPA4L, HSPA5, HSPBP1, HSPD1, HSPH1, HTRA2, HYOU1, IARS1, IDE, IER5L, IFI6, IFNA7, IFRD2, IFT27, IFT74, IGDCC4, IGF1R, IGF2R, IGFBP6, IGSF5, IGSF9, IL11RA, IL18R1, IL22RA2, IL36R, IL7, ILRUN, IMMP1L, IMP3, INA, INKA1, INKA2, INPP5D, INPP5F, INSIG1, INSL3, INTS6L, INVS, IQGAP3, IRX3, ISCA2, ISCU, ISYNA1, ITCH, ITGAX, ITPRIPL2, JKAMP, JMJD1C, JMJD7-PLA2G4B, JPH1, KANK1, KAT2A, KAT6A, KBTBD4, KCNB2, KCNIP3, KCNJ10, KCNK10, KCNK17, KCNMB1, KCNMB2, KCNT2, KCTD1, KCTD16, KCTD3, KCTD5, KCTD9, KDM2A, KDM5A, KDR, KGD4, KHDC1L, KICS2, KIF13B, KIF1B, KIFAP3, KLF11, KLF2, KLHDC9, KLHL12, KLHL18, KLHL42, KLHL9, KLLN, KMT2A, KMT2C, KPNB1, KRABD5, KRAS, KRT33A, KRT71, KRT73, KRTAP19-3, KRTAP20-3, KRTAP4-7, KRTAP9-6, KYAT3, L1CAM, LAG3, LAMTOR1, LARS1, LAS1L, LCOR, LDLRAD4, LDOC1, LGI1, LGI4, LHFPL2, LIF, LIFR, LILRA5, LIMD1, LIMK1, LIN7C, LIPA, LIPC, LLPH, LMAN1L, LMBRD1, LMCD1, LMF2, LMTK2, LPXN, LRCH2, LRIF1, LRIG2, LRP11, LRRC1, LRRC17, LRRC47, LRRC58, LRRC63, LRRK1, LRRTM2, LRRTM4, LSM2, LSM4, LTAP1, LUZP1, LUZP4, LYN, LYPLA1, LYRM2, LYSMD1, MACF1, MAD2L1, MADD, MAGED2, MAGEH1, MAGI1, MALSU1, MAMDC4, MAN1B1, MAN2C1, MANBAL, MANEA, MANSC1, MAP1A, MAP1B, MAP1LC3A, MAP3K1, MAP3K2, MAP3K6, MAP3K9, MAP4K1, MAP4K4, MAPKAPK2, MARCHF3, MARCHF5, MBD3L2, MBNL1, MBOAT1, MCCC2, MCEE, MCOLN1, MDFIC, MDGA2, MEAK7, MED29, MED7, MEGF8, METAP1, METTL22, METTL24, METTL25B, METTL26, METTL4, MEX3A, MFAP2, MFAP3, MFAP5, MGA, MGAT4A, MGAT4B, MGST2, MIB1, MICOS13, MID1IP1, MIF, MKLN1, MLLT11, MLLT6, MLST8, MMAB, MMD, MN1, MOB1B, MON1B, MON2, MORC3, MOSMO, MOSPD1, MOSPD2, MPC1, MPC2, MPI, MPV17L2, MR1, MRGPRG, MRO, MROH1, MRPL13, MRPL14, MRPL19, MRPL34, MRPL39, MRPL4, MRPL45, MRPL57, MRPS12, MRPS25, MRPS30, MRPS34, MRTFA, MS4A6E, MSGN1, MSH2, MSH5, MSRA, MSRB2, MTCH2, MTDH, MTF2, MTFP1, MTFR1L, MTMR11, MTMR2, MTRF1L, MTURN, MTX1, MXD1, MYLIP, MYO19, MYO5C, MYO6, MYO9A, MZF1, N4BP2, N4BP2L2, NAA10, NAA38, NAALAD2, NABP2, NALF1, NARS2, NATD1, NAXD, NCK2, NCKAP1, NCOA1, NCOA2, NCOA4, NCOA7, NCR2, NDEL1, NDP, NDRG4, NDST2, NDST3, NDUFA13, NDUFAF3, NDUFB1, NDUFB10, NDUFB4, NDUFB6, NDUFB7, NDUFS1, NDUFS5, NEB, NECAP1, NEFL, NEFM, NEGR1, NEK4, NEK8, NEU3, NFATC2IP, NFATC4, NFIA, NFKBIE, NFU1, NHERF1, NHP2, NID1, NIF3L1, NIPBL, NIPSNAP1, NIT2, NKX6-1, NKX6-2, NLGN2, NLK, NLRP1, NME6, NOB1, NOC3L, NOG, NOL12, NOS2, NOTUM, NPAS3, NPAS4, NPAT, NPC1, NPVF, NQO1, NQO2, NRCAM, NRG3, NRK, NRSN2, NSD3, NSDHL, NUBP1, NUDT12, NUDT15, NUDT8, NUP107, NUTM2A, NXN, OAF, OAZ1, OBSL1, ODAD4, ODAPH, ODF2, OGFOD3, OLIG2, OLR1, ONECUT1, OPA1, OPCML, OR10G9, OR1L4, OR1Q1, OR2B2, OR52B2, OR52B4, OR5A2, OR5K4, OR6C76, OR8U1, OSBPL2, OSGEPL1, OST4, OTUD4, OTUD6B, OXA1L, P2RY13, P3H3, P3H4, P4HTM, PABPC1, PACSIN2, PACSIN3, PAFAH1B3, PAGR1, PAICS, PAIP2B, PAK2, PAN3, PANX1, PARD3, PARM1, PARVA, PAX3, PBK, PCBD1, PCBP1, PCDH10, PCDH19, PCDHB12, PCDHB13, PCLAF, PCNX1, PCOLCE, PCTP, PDCL, PDE10A, PDE1B, PDE4B, PDE6D, PDLIM3, PEAR1, PER2, PEX11B, PEX39, PEX5L, PFN1, PFN2, PGAP3, PGLS, PGP, PHACTR1, PHB2, PHC3, PHF3, PHF7, PHPT1, PI15, PI4K2A, PIAS3, PID1, PIDD1, PIGF, PIK3C2A, PIK3CA, PIKFYVE, PITHD1, PITPNC1, PKP3, PLA2G3, PLAAT3, PLAC8L1, PLAGL2, PLCE1, PLCL1, PLCZ1, PLD2, PLEKHM2, PLGRKT, PLPP6, PLSCR3, PLXDC2, PLXNA1, PLXNB2, PLXNB3, PNKP, PNPLA6, POC1A, POFUT1, POGK, POGLUT2, POLD1, POLD2, POLE2, POLH, POLQ, POLR1C, POLR1G, POLR1H, POLR2E, POPDC1, POTEH, POU5F1, PPHLN1, PPIL1, PPIL6, PPIP5K1, PPIP5K2, PPM1M, PPME1, PPOX, PPP1R13L, PPP1R1A, PPP1R21, PPP1R3E, PPP1R3F, PPP4C, PPP5C, PPT1, PRADC1, PRAMEF19, PRAP1, PRC1, PRDM5, PRDX5, PREB, PREX2, PRF1, PRIM2, PRKAA1, PRKAA2, PRKACA, PRKAR1A, PRKCI, PRKD1, PRMT1, PRMT3, PRMT7, PRORP, PROSER2, PRPF31, PRPF40B, PRPS2, PSD3, PSMA2, PSMA3, PSMD11, PSMD7, PSMD8, PSTPIP2, PTBP1, PTBP2, PTCD3, PTGDR2, PTGER4, PTGR2, PTH2, PTPN18, PTPN20, PURG, PUS10, PUS3, PXK, PYCR1, PYROXD2, PZP, QRICH1, QTRT1, R3HCC1L, RAB10, RAB11FIP5, RAB12, RAB14, RAB15, RAB1B, RAB22A, RAB23, RAB31, RAB32, RAB33B, RAB6B, RAB8B, RABAC1, RABEPK, RABGGTA, RABL6, RADIL, RAI2, RALGPS2, RANBP6, RAPGEF1, RAPGEF2, RAPGEF3, RAPGEF6, RAPH1, RARG, RARS2, RASAL2, RBBP5, RBFOX3, RBM18, RBM3, RBM38, RBM45, RBM7, RBPMS2, RCOR1, RECQL5, RELCH, RERG, RETSAT, REV3L, REX1BD, REXO4, RFXANK, RGL1, RGPD2, RGS4, RHEX, RHNO1, RHOBTB1, RICTOR, RIF1, RIGI, RIMOC1, RIMS2, RLF, RMDN3, RMI2, RMP64, RNASE10, RNF168, RNF19B, RNF220, ROCK2, RORB, RPH3AL, RPL19, RPL21, RPL22, RPL26, RPL36, RPP25L, RPP38, RPRD1B, RPS19, RPS26, RPS27, RPS6KA3, RPUSD3, RRM2B, RSAD1, RSF1, RSL1D1, RSPRY1, RTKN, RTL5, RTL8A, RTN1, RUFY2, RUSF1, RUVBL1, S100A13, SAE1, SALL1, SAMD9, SAMTOR, SAP30L, SAT1, SBNO1, SBSPON, SCAMP1, SCAMP5, SCAND1, SCAPER, SCG3, SCML1, SCN2B, SCN3B, SCRG1, SDC1, SDC4, SDF2L1, SDHAF3, SDHD, SDR39U1, SEC11C, SEC22C, SEC24B, SEC31B, SEC62, SEL1L, SELENOW, SEMA3F, SEMA5A, SEPHS2, SEPTIN1, SERINC1, SERINC2, SERINC5, SERP1, SERTAD4, SERTM1, SETD7, SETX, SEZ6L2, SF3B5, SFI1, SFMBT1, SH3KBP1, SH3RF1, SH3TC2, SHCBP1, SHLD1, SHPK, SHROOM1, SIGLEC1, SKP2, SLBP, SLC12A2, SLC12A8, SLC13A5, SLC15A1, SLC15A2, SLC16A10, SLC16A13, SLC16A14, SLC1A2, SLC22A1, SLC22A14, SLC22A3, SLC25A11, SLC25A25, SLC25A35, SLC25A46, SLC25A5, SLC25A6, SLC26A11, SLC26A4, SLC27A5, SLC2A11, SLC33A2, SLC35A4, SLC35B4, SLC35D2, SLC35F2, SLC39A7, SLC4A1AP, SLC4A2, SLC5A4, SLC5A6, SLC6A13, SLC6A15, SLC6A16, SLC6A9, SLC7A10, SLC7A3, SLC7A6OS, SLC9A5, SLC9A6, SLC9A7, SLC9A8, SLCO1B1, SLCO3A1, SLF2, SLK, SMAD4, SMC6, SMCO4, SMDT1, SMG1, SMG5, SMG7, SMIM1, SMIM14, SMIM3, SMNDC1, SMO, SMOX, SMURF1, SMURF2, SNAP23, SNAP91, SNAPC3, SNAPIN, SNCG, SNRNP25, SNRPD2, SNRPN, SNTB2, SNUPN, SNX11, SNX3, SNX6, SOAT1, SOAT2, SOBP, SOCS6, SOCS7, SOX12, SOX15, SPA17, SPACA4, SPANXC, SPATA13, SPATA20, SPATA31D1, SPC24, SPDL1, SPECC1L, SPG21, SPHK2, SPINK5, SPMAP2L, SPNS3, SPPL2B, SPRING1, SPTAN1, SPTBN1, SRGAP2, SRI, SRM, SRPK1, SRPK2, SS18L2, SSBP1, SSBP4, SSR2, SSU72, ST6GALNAC4, ST8SIA3, STAP2, STAT6, STIM1, STK26, STK36, STK38, STMN4, STRIP2, STX1B, SUCLG1, SULT1A4, SUMF2, SUMO3, SUSD6, SUZ12, SV2C, SWAP70, SYDE2, SYNGAP1, SYNGR1, SYT10, SYT13, TAF1D, TAF5L, TAF9B, TAL1, TANC2, TAOK1, TAP2, TAPT1, TARBP1, TAS2R39, TATDN2, TBC1D1, TBCA, TBCB, TBCK, TBP, TBX21, TBXAS1, TCEA3, TCEAL8, TCF19, TCF7L2, TDRD1, TDRD3, TDRD7, TEDC2, TELO2, TENM2, TERF1, TERF2, TERF2IP, TET3, TEX22, TEX261, TEX264, TEX30, TEX35, TFDP1, TFDP2, TFDP3, TFF3, TFG, TGFBI, THAP2, THAP6, THBS3, THOC6, TICAM1, TIGD1, TIMM13, TIMM21, TIMM9, TIMMDC1, TIMP2, TIMP4, TIPRL, TIRAP, TJP1, TLCD5, TLL1, TLR4, TM2D3, TM4SF18, TM9SF4, TMBIM4, TMCO1, TMCO6, TMEM106B, TMEM109, TMEM140, TMEM150C, TMEM160, TMEM161A, TMEM168, TMEM179, TMEM182, TMEM216, TMEM218, TMEM231, TMEM255B, TMEM54, TMEM63B, TMEM68, TMEM71, TMEM74B, TMEM87A, TMOD1, TMPRSS9, TMTC4, TNFRSF10B, TNFRSF10C, TNN, TNPO1, TNXB, TOGARAM1, TOMM22, TONSL, TP53, TP53I3, TPMT, TPTE, TRAIP, TRAM1L1, TRAPPC1, TRAPPC10, TRAPPC12, TRAPPC2, TRAPPC5, TRAPPC6B, TRIM11, TRIM14, TRIM17, TRIM22, TRIM27, TRIM36, TRIM37, TRIM39-RPP21, TRIM4, TRIM43B, TRIM48, TRIM49D2, TRIM6-TRIM34, TRIO, TRIP12, TROAP, TSG101, TSGA13, TSKU, TSLIG3C, TSPAN11, TSPAN15, TSPAN2, TSPAN33, TSPAN7, TSPEAR, TSPO2, TTBK2, TTC13, TTC23, TTC39C, TTK, TUBG1, TULP3, TULP4, TUT1, TWF2, TWIST2, TXN2, TXNDC12, TXNIP, TXNL1, TXNL4A, TYK2, TYSND1, UBAP1, UBE2O, UBE2Q2, UBE2R2, UBE3A, UBE3B, UBE3C, UBE3D, UBQLN1, UBR2, UBR4, UBR5, UBXN10, UBXN4, UCHL3, UCHL5, UCKL1, UFL1, UGGT1, ULK2, UNC5CL, UNC79, UPB1, UQCC5, UQCC6, URI1, USP12, USP14, USP24, USP36, USP51, USP6NL, USP9X, USPL1, UVSSA, VAMP3, VARS1, VAX2, VCF2, VCPIP1, VDAC3, VIRMA, VPS13C, VPS18, VPS28, VPS41, VPS4A, VPS52, VPS9D1, VSIG10L, VSTM2A, VWC2, VWCE, WAPL, WASL, WDFY3, WDR11, WDR13, WDR18, WDR24, WDR36, WDR41, WDR77, WDR83OS, WFDC12, WIF1, WIPF1, WNK1, WNT2B, XAGE3, XG, XKR6, XPC, XPO6, XRCC1, XRN1, YEATS4, YIF1A, YIF1B, YIPF6, YPEL3, YPEL5, YWHAH, YWHAQ, ZBTB17, ZBTB21, ZBTB3, ZBTB7C, ZBTB9, ZCCHC4, ZDBF2, ZDHHC18, ZDHHC2, ZDHHC3, ZFAND2B, ZFAND3, ZFHX4, ZFPL1, ZFR2, ZFYVE16, ZIC3, ZMAT4, ZMYND11, ZMYND15, ZNF107, ZNF138, ZNF148, ZNF19, ZNF264, ZNF280B, ZNF292, ZNF343, ZNF391, ZNF407, ZNF462, ZNF469, ZNF502, ZNF510, ZNF552, ZNF576, ZNF583, ZNF592, ZNF597, ZNF611, ZNF619, ZNF621, ZNF641, ZNF672, ZNF680, ZNF684, ZNF687, ZNF69, ZNF705D, ZNF708, ZNF728, ZNF732, ZNF76, ZNF783, ZNF830, ZNF90, ZNF93, ZRANB1, ZSWIM6, ZSWIM7, ZYG11A
